Paper: PMC12561535
Source: Rummagene, which extracts columns of genes from supplementary tables. Genes are given as human symbols even where the study used another organism, and not in the table's order.

Column: biomedicines-13-02489.nxml-Table_4-Gene_Symbol
Genes (14): GSTM3, AXIN2, TNF, CLECL1, LIME1, RGS12, FRA10AC1, CSRP1, SLC35G2, SETD4, MAD1L1, CBR1, LDHC, ZNF267
